Source: Rummagene, which extracts columns of genes from supplementary tables. Genes are given as human symbols even where the study used another organism, and not in the table's order.

Genes (5): MUC1, MUC2, MUC5AC, S100P, TCEAL1
Column: IJH2014-678260.nxml--Antigen
Caption: mucin staining. Immunostaining was performed using the sections with the primary antibodies listed in **Table 1**  Primary antibodies used for immunohistochemical analysisMUC1MUC2MUC5ACCytokeratin 20Cyclin D1p21p53S100P

Paper: PMC4003763
